Paper: PMC7002300
Gene lists read by software from the paper's tables and supplementary files (Rummagene). Names were converted to human gene symbols, whatever the organism studied; row order is not kept.

Column: 41388_2019_1065_MOESM2_ESM.xlsx-UP-gene
Caption: 268 were downregulated, and HNF1B showed similar promoter-binding densities between the two groups (Table **S1**)  Table s1
Genes (516): ACCS, ACE2, ACHE, ACSM3, ADGRG6, AFP, AGR3, AK5, AKIRIN2, AKNA, AKR1C2, AKR1C3, ALDH3A1, ALOX15, ALOX5, ANKAR, ANO10, ANO3, ANXA13, ANXA3, APBA1, APH1B, APOBEC3B, AQP3, AR, ARMC10, ARMC8, ARSL, ART3, ASB11, ASB9, ASTN1, ATOSB, ATP10D, ATP8A2, BACH2, BAIAP2, BARHL2, BCL2, BCO1, BEX5, BICC1, BIRC3, BMAL1, BMP4, BPIFA1, BPIFB1, BRINP3, BST2, BTBD9, BTN3A3, C2orf92, C5orf34, CAB39L, CADM2, CALB1, CALCR, CALU, CAMK2B, CAPS2, CARD6, CASP2, CASP4, CATSPERG, CAV1, CCDC160, CCDC198, CCDC3, CCKBR, CCL2, CCL20, CCL5, CCN1, CD74, CDC25A, CDH1, CDH12, CDH17, CDH6, CDH8, CDK11B, CEACAM1, CERT1, CHD1L, CHLSN, CHST13, CIMIP1, CLDN1, CLTRN, CNTN5, CNTNAP3B, COL12A1, COL19A1, COL28A1, COL4A3, COL4A4, COQ10A, CPEB1, CPM, CRLF1, CRYM, CTC1, CTSO, CXCL1, CXCL8, CYP3A5, CYS1, DACT2, DCAF8, DDC, DDI1, DDX60, DGKG, DHRS2, DHX58, DKK1, DLG2, DMXL1, DNAJC7, DOK5, DPP4, DPYD, DRC1, DSCAML1, DUSP4, EBI3, EDIL3, EDNRB, EFTUD2, EGFR, EIF2B2, EIF4A3, ELK3, EML3, ENOX1, ENTREP1, EPB41L4A, EPHA10, EPS8, ETS1, FABP3, FAM13C, FAM20C, FAM47E-STBD1, FASTKD2, FBXL16, FGB, FGD4, FGF12, FGF13, FMO3, FMR1, FNDC3B, FOXA2, FOXK2, FOXM1, FOXN3, FRK, FRMD3, FRMD4B, FTCD, FXYD3, G3BP1, GABPB1, GAD1, GAL3ST1, GALNT10, GALNT3, GAS2, GC, GCNT2, GGACT, GHR, GHRHR, GJB1, GJB2, GLIS3, GLRB, GLUD2, GNAO1, GNG11, GOLGA4, GOLGA8N, GPHN, GPR50, GRAMD1C, GRIK2, GRK5, GRM7, GSTA1, GSTCD, GTF2A2, GUCY2D, H3C10, HBB, HDAC9, HELZ2, HERC5, HERC6, HID1, HLA-DRA, HLA-DRB5, HMGCLL1, HNF1A, HNF1B, HNF4G, HNRNPLL, HPGD, HS6ST3, HSD17B14, HSPA4, ICAM2, IFI27, IFI27L2, IFI44, IFI44L, IFI6, IFIH1, IGFBP6, IL11RA, IL13RA2, IL15, IL1R1, IL6R, IL7, ILDR2, INTS6, INVS, IPCEF1, IRS2, ISG15, ISG20, ITGB7, ITPR3, JCHAIN, KANK1, KATNA1, KATNAL2, KBTBD3, KCNA3, KCNH7, KCNJ16, KCNJ3, KCNV1, KDM2B, KHDC1, KHDRBS3, KIAA1217, KIF12, KLB, KLC2, KLHL24, KLHL32, KLHL4, KLRC2, KRABD5, KRT19, KRTAP21-2, KYNU, LAMA2, LAMP3, LCN2, LFNG, LGALS1, LGALS2, LGALS3, LHX8, LINGO2, LRATD1, LRP2, LRRC31, LRRC46, LRRC4B, LRRC56, LRRC7, LRRK2, LUZP2, LY6G5C, LYZ, MAMLD1, MAOB, MAPK10, MAST3, MCF2L2, MEI4, MELTF, MFSD6, MICAL2, MITF, MME, MMP1, MPZL2, MR1, MSANTD2, MSMB, MTSS1, MTTP, MTX1, MYADM, MYEF2, MYO3A, MYRIP, NARF, NBPF11, NBPF8, NDUFAF6, NEB, NEDD4L, NEGR1, NEK8, NEMF, NEURL3, NFKB2, NFKBIA, NINJ2, NIPAL2, NME7, NMI, NMNAT2, NOS3, NOXA1, NPFFR2, NR1H4, NR5A2, NRXN1, NTN4, NTNG2, NTS, OAS3, OASL, OAZ2, OCIAD1, ODAD1, P3H2, P3R3URF-PIK3R3, PAK3, PALMD, PARM1, PARN, PATL1, PAX2, PCBD1, PCNX2, PCSK4, PDE1B, PDIA3, PDPK1, PDSS2, PEMT, PES1, PGC, PGCKA1, PHLDB2, PIGZ, PLA1A, PLA2G4C, PLD5, PLEKHA6, PLIN1, PLPPR4, PLXNB1, PPP1R13B, PPP1R14C, PPP1R1C, PPT2, PRODH, PRR36, PRRG4, PRSS16, PRSS27, PRSS35, PSMA8, PTCH1, PTGER3, PTGS2, PTHLH, PTN, PTPN9, PYM1, RAB9B, RASGRP3, RASL10B, RASSF8, RBPMS, REG1A, RELB, REXO4, RFTN1, RFX6, RHEBL1, RIGI, RMDN2, RNF215, RPS17, RRP12, RTCB, RTN1, RUNDC3B, RYR3, S100A16, S100A2, S100A6, S100G, SAMD9, SCGB3A1, SCN3A, SEMA3B, SERPINA6, SKIL, SLC16A7, SLC17A3, SLC20A2, SLC2A11, SLC35E1, SLC37A1, SLC44A5, SLC46A3, SLC5A12, SLC60A1, SLC67A1, SLC6A9, SLCO2A1, SLCO4C1, SLPI, SMARCAL1, SMARCC2, SMIM10L2B, SNAP91, SNRNP40, SNTN, SNX10, SP100, SP140, SPAG4, SPATA32, SPINK1, SPMIP6, SPOCK1, SPOCK2, SPP1, SPTAN1, SPTLC3, ST8SIA1, STK32A, STX11, SYNE1, SYT12, SYTL2, SYTL3, SYTL4, TAFA2, TANGO6, TAP1, TCTN2, TDRKH, TENM4, TGFA, THBS1, THEM6, TINAG, TKTL1, TLE6, TLL1, TLR6, TMC4, TMEFF2, TMEM229B, TMEM8B, TMSB15B, TNFRSF11B, TNFRSF9, TNIP3, TNN, TOLLIP, TOX, TRANK1, TRIM25, TRIM58, TRMT9B, TSPAN19, TTLL6, TXNRD1, U2SURP, UBE2L6, UGT1A6, UGT2A3, UGT2B11, UGT2B4, UGT2B7, UPK1B, USH1C, VAV3, VCAM1, VEPH1, VMAC, VNN2, VPS37D, WDR62, WFDC2, YY1, ZBBX, ZFHX3, ZFP36, ZGRF1, ZMAT1, ZMYND10, ZNF107, ZNF506, ZNF528, ZNF584, ZNF681, ZNF699, ZNF827, ZNF839, ZNF846, ZSCAN18

Column: 41388_2019_1065_MOESM2_ESM.xlsx-DOWN-gene
Caption: 268 were downregulated, and HNF1B showed similar promoter-binding densities between the two groups (Table **S1**)  Table s1
Genes (217): ABHD1, ABI3BP, ACTG2, ACTR3C, ACYP2, ADAM17, ADCY5, ADCYAP1R1, ADGRB1, AMBN, ANGEL1, ANKRD18B, ANXA6, ARHGAP23, ARHGAP31, ARID1A, ARID4B, ARL1, ASB6, ATG16L1, BAHCC1, BCR, BMP2, BMPER, BMPR1B, BMPR2, C1orf54, C8orf34, CA12, CACNA1H, CAMKK1, CBLN1, CCNY, CDA, CDC14A, CDC37L1, CENATAC, CFAP44, CFHR3, CHTF18, CLVS1, CNN1, CNST, COA6, COG7, COL13A1, COL14A1, COL3A1, COMT, CPNE8, CRABP2, CRAMP1, CUL9, CUX2, CYP2S1, DAB1, DAPK2, DAZAP1, DCN, DDA1, DDX19B, DES, DLGAP4, DMAC2L, DNAAF3, DNAJA4, DNAJC15, DOCK4, DOCK9, EDIL3, EFNB2, EHBP1, ELAVL1, EMC3, EMILIN2, EPHA8, ERGIC3, FAM199X, FGF11, FHIT, FLT1, FMO4, FRRS1, FUS, GAL, GAP43, GLRX5, GNG2, GPRASP1, GSPT1, HAND1, HDAC4, HOXB9, ICAM1, IFT56, IGDCC3, IGF2BP1, IGFBPL1, INTS6L, ITSN2, KATNA1, KCNJ12, KCNQ2, KCTD2, KEAP1, KIAA1191, LCA5L, LOXL1, LRRC34, MAP1A, MAP4K1, MATK, MED8, MEIS1, MEMO1, METTL8, MRO, MRPL44, MSH3, MSX2, MYH11, MYRIP, NBPF15, NCOA3, NKX1-2, NR0B1, NRG4, NRP1, NRXN3, OAF, ODF2, OTUD5, PALM3, PCOLCE2, PCSK4, PDE4A, PDE4C, PDZD2, PELP1, PEX6, PGF, PINX1, PLA2G12A, PLAT, POU6F1, PPP1R8, PPP6R3, PRCD, PRMT6, PROSER3, PTCH1, PTGES3, PVALB, RBFOX3, RBM3, RCC1, RCC2, RFX2, RHBDL3, RNF217, RUVBL2, SC5D, SDAD1, SDK2, SELENBP1, SERTAD4, SH3GL1, SH3RF3, SHISA2, SIX2, SLC22A7, SLC25A33, SLC26A7, SLC35E1, SLC6A9, SMAD6, SMN1, SMOC1, SNAI2, SNX24, SP8, SPATA32, SRSF4, STAB2, STX12, SULF1, SUPT6H, SYTL5, TANC2, TANK, TCEANC2, TEX2, TIAL1, TMEM222, TNNC1, TOR4A, TPM1, TRIM11, TRIM41, TSEN34, TSKU, TVP23C-CDRT4, UNC119, UNC5B, UNKL, USP2, UVRAG, ZBTB37, ZCCHC12, ZFP69, ZHX1, ZIC2, ZMYM4, ZNF362, ZNF446, ZNF611, ZNF714
